Source: Rummagene, which extracts columns of genes from supplementary tables. Genes are given as human symbols even where the study used another organism, and not in the table's order.

Genes (5): NFATC3 CAPRIN1 BAZ1B FBXO7 CORO1C
Column: main.nxml--Gene_symbol
Caption: for the 8 DECs were performed using circInteractome and circBase database, as described in **Table 2**  Basic characteristics of the eight differentially expressed circRNAs in ceRNA networkFBXO7NFATC3BAZ1BCORO1CCAPRIN1

Genes (91): DOCK7 CDADC1 HCFC2 MEF2A GPD2 TTC8 TMTC1 MDM4 SRSF1 ZNF532 ADD3 SMAD4 FUBP1 CXCL12 BTF3L4 PLPP3 NCOA1 UBR3 ZNF780B L2HGDH ARID4A IRAK4 FMOD IVNS1ABP HACD3 SCAF11 GXYLT1 BCL11A KIFBP IFIT5 ZNF594 HS2ST1 COPS8 SSH2 ANKRD13C CCND1 PRPF39 SUFU TNRC6A NHLRC3 SSB ACAT1 PTEN WIF1 YEATS4 ATF7IP PDCD4 KDM4A TMT1A SRSF11 PAN3 C1orf21 CFH CMTM4 FGF7 MEIS1 USP48 USP28 SP1 AXIN2 STRADB PREPL ZEB2 ZNF440 ISCU FBXO28 WDR7 CCNT2 ENTPD1 QSER1 FYRD1 IGFBP5 ZNF763 TCF12 ZNF652 MRPS14 PRDX3 SECISBP2L ZNF326 BCL2 CREBL2 TFPI LANCL1 EPHA4 SMAD6 ZBTB39 AKAP11 ZNF644 KIF22 LRIG2 RPRD2
Column: mmc1.docx-0-Node2
Caption: Multimedia component 1

Paper: PMC7452191
